Paper: PMC11328639
Gene lists read by software from the paper's tables and supplementary files (Rummagene). Names were converted to human gene symbols, whatever the organism studied; row order is not kept.

Column: bmjopen-14-6-s002.pdf-7-Number
Genes (5): C3 C6 C7 C5 C2
